Source: Rummagene, which extracts columns of genes from supplementary tables. Genes are given as human symbols even where the study used another organism, and not in the table's order.

Genes (24): CCR8, CD8B, CEACAM8, CSF1R, CTLA4, CXCR4, FCGR2A, FOXP3, GATA3, GZMB, IL10, ITGAX, LAG3, MS4A4A, NOS2, NRP1, PDCD1, PTGS2, STAT4, STAT5B, TBX21, TGFB1, TIGIT, VSIG4
Column: fonc-12-920207.nxml--Description
Caption: cells in general, TAMs, M1 and M2 macrophages, neutrophils and DCs in GC ( **Table 1**)  Correlation analysis between related genes and markers of immune cellsCorTAMsCSF1RFCGR2AIL10VSIG4CD8+TCD8BTh1STAT4TBX21Th2CCR8CXCR4GATA3TregFOXP3STAT5BTGFB1NeutrophilsCD66bCD11bDCsITGAXNRP1M1NOS2PTGS2M2MS4A4Aexhausted T cellCTLA4LAG3PDCD1TIGITGZMB

Genes (16): APOA1, APOC3, BEX1, BEX2, CLDN6, CSAG1, CTAG2, MAGEA10, MAGEA12, MAGEA3, MAGEA4, MAGEA6, ORM1, ORM2, PCSK1N, PRAME
Column: DataSheet_1.xlsx-Table2-p_val; DataSheet_1.xlsx-Table2-Unnamed_7
Caption: miRNAs in each subgroup. We screened the top 10 genes ( Figure 3D , **Supplementary DataSheet 1**)  Click here for additional data file

Genes (34): ACVR2A, ARID1A, B2M, CDC27, CDH1, CDKN2A, CHLSN, CTCF, HRCT1, IL32, KLF3, KRAS, LARP4B, MAP2K7, MUC6, MXRA8, NUDT11, ODAPH, OR5M3, PIK3CA, POLDIP2, PTEN, PTH2, RHOA, RNF43, RPL22, SMAD4, SMAP1, SNRNP27, TCERG1, TP53, TTK, XYLT2, ZNG1A
Column: DataSheet_3.xlsx-Table1-gene
Caption: Click here for additional data file

Genes (1943): A2M, A2ML1, AAK1, ABAT, ABCA1, ABCB11, ABCC1, ABCC3, ABCD3, ABCF3, ABCG8, ABL2, ABR, ABRAXAS2, ABT1, ACAD8, ACAD9, ACAP2, ACBD3, ACBD5, ACO1, ACR, ACRV1, ACSL4, ACSM4, ACTL6A, ACTR10, ACTR1B, ACVR1, ACVR1B, ADAM28, ADAM7, ADAM9, ADAMDEC1, ADAMTS15, ADAMTS8, ADAMTSL4, ADARB2, ADAT2, ADCY6, ADD1, ADM2, ADNP, ADRA1A, ADRA2C, AEBP2, AFF1, AFF4, AFG2B, AGAP1, AGAP3, AGFG2, AGPS, AHCTF1, AHCYL1, AHNAK, AHRR, AICDA, AK2, AKAP5, AKT2, ALDH9A1, ALG12, ALG2, ALKBH5, ALOX5, ANAPC13, ANGEL2, ANKFY1, ANKIB1, ANKMY2, ANKRD11, ANKRD13C, ANKRD29, ANKRD46, ANKRD50, ANKRD52, ANO1, ANO6, ANP32E, ANXA9, AP2A2, AP2B1, AP3D1, AP3M1, AP4M1, APH1A, APLP2, APOA1, APOBEC1, APOC3, APOLD1, APP, APPBP2, ARF6, ARFGAP2, ARHGAP12, ARHGAP32, ARHGAP39, ARHGDIB, ARHGEF10, ARHGEF17, ARHGEF18, ARHGEF7, ARID1A, ARID4A, ARID4B, ARID5B, ARL13B, ARL4C, ARL6IP6, ARL8B, ARMH3, ARMH4, ARNT, ARSA, ART4, ASAH1, ASB14, ASF1A, ASPHD1, ASPNAT, ASPSCR1, ASXL1, ASXL2, ATAD1, ATAD2, ATF7IP, ATG16L1, ATG4D, ATL2, ATMIN, ATP2A3, ATP2C1, ATP5F1C, ATP6V1B2, ATP6V1D, ATR, ATXN1, ATXN10, ATXN7L1, B3GAT1, B4GALT6, BACE2, BAD, BAHD1, BAMBI, BARX2, BAZ1A, BAZ2A, BCL11A, BCL11B, BCL2L11, BCL2L14, BCL7A, BCL7B, BECN1, BEX1, BEX2, BEX5, BHLHE40, BICD2, BIN3, BIRC6, BLCAP, BLID, BLTP3A, BMP1, BMP6, BMPR2, BNC2, BNIP2, BNIP3L, BNIPL, BPNT2, BPTF, BRAF, BRD1, BRD4, BRD9, BRI3BP, BRMS1L, BSCL2, BSDC1, BSX, BTAF1, BTBD1, BTBD10, BTBD7, BTF3, BTG1, BTG3, BTN3A1, BTN3A2, C12orf60, C18orf32, C18orf54, C19orf12, C1orf54, C1orf56, C2CD2, C2CD4D, C3AR1, C6orf120, C8orf58, C9, C9orf40, C9orf57, C9orf78, C9orf85, CA14, CAB39, CACNA1A, CACNA1C, CACNA1H, CADM1, CALCOCO2, CALD1, CALM1, CAMSAP1, CAMTA1, CAPN7, CAPNS1, CAPRIN2, CAPZA1, CAPZA2, CARS1, CASD1, CASP8, CAV1, CBFB, CBX3, CC2D1A, CCAR1, CCDC127, CCDC14, CCDC15, CCDC196, CCDC25, CCDC47, CCDC6, CCDC93, CCNA2, CCNB3, CCND1, CCND2, CCNE1, CCNE2, CCNJ, CCNY, CCT4, CD163, CD163L1, CD2AP, CD44, CD46, CD69, CD82, CDC23, CDC25A, CDC27, CDC40, CDC42, CDC42SE1, CDC50A, CDC6, CDCA2, CDCA7, CDK14, CDK19, CDK2, CDK4, CDK6, CDK8, CDKN1B, CDKN2A, CDKN2B, CDON, CDV3, CEBPG, CELF1, CELF2, CELF3, CELSR1, CENPQ, CEP128, CEP164, CEP55, CEP72, CERK, CERS2, CERS6, CETN3, CFL2, CGN, CHAF1A, CHD9, CHEK1, CHIC1, CHKA, CHKB, CHL1, CHLSN, CHMP4B, CHMP7, CHRNA2, CHURC1, CIAO2A, CIB2, CIMAP1B, CIZ1, CLASP2, CLCN3, CLDN1, CLDN6, CLEC12A, CLEC12B, CLEC1A, CLEC1B, CLEC2A, CLEC2B, CLEC2D, CLEC4A, CLEC4C, CLEC4D, CLEC4E, CLEC6A, CLEC7A, CLEC9A, CLGN, CLIC4, CLIP4, CLMP, CLOCK, CLPTM1L, CLSTN1, CMKLR1, CMPK1, CMTM3, CNOT6, CNOT7, CNTN4, CNTN6, CNTNAP2, COG4, COG5, COL25A1, COL4A2, COLQ, COMMD6, COP1, COPS5, COQ5, CORO1B, CORO1C, COX7A2L, COX7B, CPD, CPEB2, CPNE1, CPOX, CPT1B, CRADD, CRBN, CREB5, CREBL2, CREBRF, CRELD2, CRIM1, CRK, CROT, CRTAM, CRTC2, CRTC3, CRYBG3, CSAD, CSAG1, CSDE1, CSE1L, CSGALNACT1, CSMD2, CSNK1G1, CTAG2, CTNNA1, CTSA, CTSK, CTSS, CUL3, CUX1, CXCL6, CYB5R4, CYBRD1, CYP2U1, CYP4V2, CYTL1, DAB2, DAB2IP, DAD1, DAND5, DAPK2, DAZAP2, DBN1, DCAF12, DCAF6, DCAF8, DCLK1, DCPS, DCTN1, DCTN6, DCUN1D1, DCUN1D3, DCUN1D4, DDHD1, DDX17, DDX18, DDX21, DDX25, DDX27, DDX3X, DDX47, DDX6, DEK, DENND5B, DEPDC1B, DERA, DERL2, DEXI, DGCR2, DGKD, DHDDS, DHX15, DHX40, DIP2C, DLG1, DLL1, DMRTA1, DMTF1, DNAH14, DNAH9, DNAJB6, DNAJC14, DNAJC16, DNAJC27, DNAJC8, DNM2, DOCK5, DOCK9, DOK2, DOK7, DPP7, DPP8, DPPA3, DPY19L3, DPYSL2, DPYSL5, DRC11, DUS1L, DUSP1, DUSP16, DUSP18, DUSP2, DUSP4, DYNC1H1, DYNC1LI2, DYNLT1, DYRK2, DZIP1L, E2F2, E2F3, E2F5, E2F7, EBF1, EBF2, ECM1, ECT2, EDA2R, EDEM1, EDF1, EEIG1, EEIG2, EFHD2, EFNB2, EFR3A, EGR3, EHBP1, EI24, EID2B, EIF2AK1, EIF2AK2, EIF2B2, EIF2S1, EIF3B, EIF3G, EIF4B, EIF4G3, EIF5, EIF5A2, ELAC1, ELAVL2, ELF1, ELK3, ELK4, ELP2, ELP3, EMB, EMG1, EMP1, ENAH, ENO1, ENPP5, ENSA, ENTPD4, EPB41L1, EPC2, EPHA2, EPHA4, EPHA7, EPHB2, EPHB3, EPHX2, EPS8, EPS8L2, ERCC4, ERCC8, ERP27, ESAM, ESCO2, ESS2, ETF1, ETS1, ETV1, ETV6, EXD1, EXD3, EXOC3, EXPH5, EXTL3, EYA2, EZH1, FAABTP, FAF2, FAM117A, FAM120A, FAM168B, FAM193A, FAM43A, FAM53A, FAM78A, FAM90A1, FANCA, FANCD2, FANCM, FASTKD4, FAU, FBH1, FBLN1, FBXL20, FBXL3, FBXL5, FBXO11, FBXO16, FBXO42, FCGRT, FEM1C, FER, FEZ1, FEZ2, FGD4, FGF17, FGF9, FGFR2, FGFR3, FHIP2A, FHIP2B, FHIT, FIGN, FJX1, FKBP7, FLG, FLG2, FLI1, FLNA, FLNB, FLRT3, FLT1, FMR1, FNBP1L, FNDC3A, FNDC3B, FNIP1, FOXF2, FOXJ2, FOXJ3, FOXK2, FOXRED1, FOXRED2, FPGS, FRMD6, FRS2, FYB1, FYCO1, FYRD1, FZD3, FZD6, GABARAP, GABARAPL1, GABPB2, GALNT3, GARIN2, GAS7, GATA6, GATAD2B, GBF1, GBX2, GDF11, GDF3, GFRA2, GGT7, GIGYF1, GIGYF2, GINS1, GLB1L2, GLB1L3, GLCE, GLO1, GLTP, GLUD1, GMFB, GNA13, GNB4, GNB5, GNG12, GNPDA2, GNPTAB, GNRH1, GNS, GOLGA1, GOLIM4, GOLPH3L, GOSR2, GPATCH1, GPCPD1, GPHN, GPR137C, GPR19, GPRASP3, GPRC5D, GPSM2, GRAMD1B, GRAMD4, GRB7, GRIN2B, GRK4, GRK6, GSDMB, GSG1, GSR, GTF2E2, GTF2F2, GTPBP2, GTSE1, GUCY2C, H2AJ, H2AZ2, H2BC5, H4C16, H4C6, HABP4, HAPSTR1, HAS3, HAT1, HAUS3, HAUS8, HBP1, HBS1L, HCFC2, HDAC10, HEATR4, HEBP1, HECTD2, HEPACAM, HERC1, HERPUD1, HEY2, HGFAC, HIC2, HIF1A, HIF1AN, HIP1, HIPK3, HIVEP2, HKDC1, HMBOX1, HMGA1, HNRNPH3, HNRNPUL1, HNRNPUL2, HOOK3, HORMAD1, HOXA2, HOXA3, HOXB3, HOXB4, HOXD10, HOXD8, HP1BP3, HPS5, HR, HRNR, HS2ST1, HS3ST1, HSD17B4, HSPA13, HSPA14, HSPA8, HSPG2, HTT, HYLS1, IDE, IER3IP1, IFT27, IGF1R, IGF2BP1, IGSF9B, IKBIP, IKZF2, IL17B, IL17RA, IL17REL, IL5RA, IL6ST, ILF3, ING1, INO80D, INPP5D, INPP5F, INSIG2, INTS10, INTS6, INTS9, IP6K1, IPO5, IPO7, IQCE, IQSEC1, IRF1, IRF2, IRF2BP2, IRF9, IRX4, ITGA2, ITGA6, ITGAV, ITGB8, ITPKA, ITPKB, ITPR1, ITPR3, IZUMO4, JAG2, JAK1, JAM3, JAZF1, JHY, JOSD1, JPH1, JPT1, JUNB, JUP, KAT2B, KBTBD2, KBTBD8, KCNG1, KCNJ1, KCNJ5, KCNQ1, KCTD10, KCTD9, KDM1A, KDM1B, KDM2A, KDM5A, KDM5B, KDM6A, KIAA0232, KIAA0319L, KIAA0513, KIAA0930, KIAA1549, KIF13A, KIF13B, KIF21A, KIF23, KIF3B, KIF5B, KIRREL3, KLF10, KLF12, KLF3, KLHDC7B, KLHL13, KLHL15, KLHL20, KLHL26, KLHL28, KLHL3, KLHL35, KLRB1, KLRC1, KLRC2, KLRC3, KLRC4, KLRD1, KLRF1, KLRF2, KLRG1, KLRK1, KNDC1, KPNA1, KPNA2, KRAS, LAMA3, LAMC1, LAMP2, LAPTM4A, LARP1B, LARP4, LARP7, LATS2, LBH, LBR, LCLAT1, LCOR, LCORL, LDOC1, LEPROTL1, LETM1, LGALS1, LGI3, LGSN, LHFPL2, LIF, LIMA1, LIN7B, LINGO4, LIPF, LIPI, LIX1L, LLGL2, LMF2, LMNB1, LMO3, LONP2, LOXL2, LPCAT1, LPIN1, LPL, LRBA, LRP6, LRP8, LRPAP1, LRRC14B, LRRC52, LRRN1, LSM14B, LSM3, LTA4H, LTAP1, LTK, LUC7L2, LUC7L3, LUZP1, LYAR, LYPD6, LYSMD1, LYSMD3, LYST, LZTS1, M6PR, MACROD1, MACROD2, MACROH2A1, MAEA, MAGEA10, MAGEA12, MAGEA3, MAGEA4, MAGEA6, MAGI1, MAGI3, MAGOHB, MALT1, MAML1, MAN1C1, MAN2A2, MANSC1, MAP1B, MAP1LC3A, MAP2K4, MAP3K14, MAP3K15, MAP3K2, MAP3K4, MAP3K5, MAP4, MAPK11, MAPK12, MAPK6, MAPK8IP2, MAPK9, MARK2, MAST3, MASTL, MAT2B, MBD2, MBNL1, MBNL2, MBNL3, MBOAT4, MBP, MCC, MCL1, MCM3, MCM6, MCU, MDFIC, MDK, MDM4, MDN1, MECP2, MED1, MED12L, MED13L, MED17, MED26, MED28, MED8, MEF2A, MEF2C, MET, METAP1, METTL3, METTL4, MEX3C, MFAP3L, MFAP5, MFF, MFHAS1, MFN1, MFN2, MFSD6, MGA, MGP, MGST1, MIB1, MICA, MICB, MIER3, MINK1, MINPP1, MIOS, MIOX, MKNK2, MKRN1, MLC1, MLLT11, MLLT6, MLXIP, MNT, MOB1B, MOB3A, MORF4L1, MOV10L1, MPST, MREG, MRFAP1, MRPL17, MRPL24, MRPL36, MRPL42, MRPL43, MRPL9, MRPS21, MRPS25, MRPS33, MRRF, MSL1, MSX1, MTDH, MTF1, MTHFD2, MTMR14, MTMR3, MTMR4, MTMR8, MTPN, MTUS1, MUC13, MXD1, MXI1, MYBL1, MYBPHL, MYEOV, MYH1, MYH14, MYL12B, MYL6, MYO19, MYOM2, MYRIP, NAB1, NACA, NADK, NAGK, NANOG, NANOGNB, NAP1L4, NAPEPLD, NBEAL2, NCAPD3, NCAPH2, NCEH1, NCKAP5, NCOA3, NCOA6, NCOR2, NDRG1, NDUFAF1, NDUFB5, NDUFS6, NECAP1, NEDD4L, NEDD9, NEFL, NEFM, NEK9, NEO1, NET1, NETO2, NEU1, NF1, NFAT5, NFE2L1, NFE2L2, NFIA, NFIB, NFIX, NFRKB, NFYA, NFYC, NHLRC3, NHSL3, NICOL1, NINJ2, NIPAL2, NKD2, NKX2-6, NKX3-1, NOP14, NOSIP, NPC1, NPLOC4, NPM1, NPM2, NPTX1, NR2C1, NR2C2, NR4A2, NRARP, NRAS, NRGN, NRXN2, NTM, NTN4, NUDT18, NUFIP2, NUMA1, NUP205, NUP35, NUP50, NUSAP1, OAZ3, OBI1, OCRL, ODAD1, OGA, OIP5, OLFM2, OLR1, OPCML, OR10G4, OR10G7, OR10G8, OR10S1, OR4D5, OR6M1, OR6T1, OR6X1, OR8A1, OR8B12, OR8B2, OR8B3, OR8B4, OR8B8, OR8D1, OR8D2, OR8D4, OR8G1, OR8G5, ORM1, ORM2, ORMDL3, OSBPL8, OTOP1, OTUD1, OTUD4, OTUD7B, OXR1, P2RX4, PABPC4, PACSIN2, PADI2, PAF1, PAFAH1B2, PAFAH2, PALLD, PALS1, PAM, PAMR1, PAN3, PANX2, PANX3, PAPOLA, PAPOLG, PAQR4, PARD3, PARD3B, PARP1, PATE1, PATE2, PATE3, PATE4, PBK, PBX3, PCBP2, PCDH15, PCGF3, PCMTD1, PCMTD2, PCSK1N, PCSK5, PDCD2L, PDCD6, PDE10A, PDE3B, PDE4A, PDE4D, PDE6H, PDE8A, PDHX, PDIK1L, PDK3, PDLIM2, PDLIM5, PDPR, PDYN, PDZD11, PEAK1, PEBP4, PELO, PEPD, PEX5, PFKP, PFN2, PGBD2, PGC, PGM2L1, PGPEP1, PHACTR4, PHC1, PHC3, PHF14, PHF20, PHF3, PHF6, PHLPP2, PHRF1, PHTF2, PHYHIP, PI4KB, PICALM, PIGA, PIGM, PIGS, PIGV, PIK3C2A, PIM3, PIP4K2A, PIP4K2C, PIP5K1A, PITPNA, PIWIL2, PKD2, PKDREJ, PKIA, PKN2, PKNOX2, PLAG1, PLAGL2, PLBD1, PLCG1, PLEK2, PLEKHA3, PLEKHA5, PLEKHF1, PLEKHG4B, PLEKHO1, PLIN2, PLSCR4, PLXNA1, PLXNB2, PM20D1, PMPCA, PNMA2, PNOC, PNPLA2, PNPO, POGZ, POLD3, POLE3, POLH, POLK, POLN, POLQ, POLR3D, POLR3G, PON2, POPDC1, POTED, POU2F1, PPARA, PPARGC1B, PPFIA1, PPIE, PPM1B, PPM1L, PPP1R10, PPP1R3B, PPP1R9A, PPP2CB, PPP2R2A, PPP3CC, PPP3R1, PPP6C, PPP6R2, PPP6R3, PRAME, PRB1, PRB2, PRB3, PRB4, PRDM10, PRDM16, PRH1, PRH2, PRKAA1, PRKACB, PRKAR1A, PRKCH, PRKD2, PRPF3, PRPF38B, PRPF4, PRPF6, PRR15, PRR4, PRRG1, PSAP, PSAT1, PSD3, PSMB2, PSMB4, PSMD14, PSMD4, PTBP2, PTDSS2, PTGER4, PTGES2, PTGIS, PTHLH, PTK2B, PTP4A1, PTPDC1, PTPN12, PTPN4, PTPRD, PTPRE, PTPRO, PTPRZ1, PUM2, PURA, PURG, PUS3, PXN, PZP, QRSL1, R3HCC1, R3HDM2, RAB10, RAB11A, RAB11FIP1, RAB11FIP5, RAB12, RAB21, RAB22A, RAB23, RAB30, RAB5B, RAB5C, RAB7A, RAB8A, RABEP1, RABGAP1, RABIF, RABL2B, RACGAP1, RAD18, RAD23B, RAI14, RALY, RANBP6, RAP1A, RAP1B, RAP2A, RAPGEF1, RAPGEF4, RAPGEFL1, RASGEF1B, RASSF2, RASSF5, RB1CC1, RBBP6, RBBP7, RBBP9, RBFOX1, RBIS, RBL1, RBL2, RBM11, RBM12B, RBM25, RBM3, RBM33, RBPMS, RC3H2, RCN3, RCOR3, RDH11, RDX, RECK, REEP2, REEP3, REEP4, REEP5, RELA, RELL1, RERE, RERG, RERGL, REST, RETREG2, RETREG3, REV3L, RFK, RFX1, RFX5, RFX7, RGMA, RGMB, RGS12, RGS22, RHOBTB2, RHOC, RHOD, RHPN2, RIBC2, RIIAD1, RIMKLB, RIOK1, RIT1, RMC1, RNASEL, RND3, RNF128, RNF149, RNF19A, RNF216, RNF38, RNF4, RNF6, RNH1, ROBO3, ROBO4, ROCK1, RORA, RORB, RORC, RPAP1, RPL13, RPL13A, RPP14, RPP30, RPRD1A, RPRD2, RPS6KA1, RPS6KA3, RPS6KA5, RPTN, RPUSD4, RRAGD, RSBN1, RSBN1L, RTF1, S100A10, S100A11, SALL4, SAMD12, SAMD9L, SAR1B, SASH1, SASS6, SBDS, SBF1, SCARA3, SCARA5, SCARB1, SCD5, SCG5, SCGB1A1, SCN3B, SCO2, SCOC, SDC1, SDC4, SDHA, SEC23A, SEC23IP, SEC61A2, SEC62, SEC63, SEL1L, SELENBP1, SEMA4B, SEMA4D, SEMA6C, SEMA7A, SENP1, SERF1A, SERF1B, SERINC1, SERP1, SERPINH1, SESN3, SETD4, SETD5, SETD7, SETDB1, SETMAR, SFTPC, SGMS1, SGPP1, SH2D4A, SH3BP2, SH3GLB1, SHANK3, SHCBP1, SHOC2, SIAE, SIK1, SIKE1, SIPA1L3, SIRAL1, SIRAL2, SIRPA, SIRT3, SKIL, SKP1, SLAIN1, SLAIN2, SLBP, SLC12A7, SLC15A5, SLC16A14, SLC16A9, SLC18A1, SLC1A2, SLC22A23, SLC25A1, SLC25A36, SLC25A37, SLC25A38, SLC26A5, SLC29A2, SLC29A3, SLC2A14, SLC2A3, SLC33A1, SLC35F5, SLC37A2, SLC38A10, SLC38A12, SLC39A14, SLC39A6, SLC40A1, SLC49A3, SLC49A4, SLC4A4, SLC4A7, SLC50A1, SLC5A1, SLC6A18, SLC6A19, SLC6A3, SLC75A1, SLC9A3, SLC9A8, SLK, SMAD2, SMAD3, SMAD4, SMAD6, SMAD7, SMAP1, SMARCC2, SMARCD2, SMC1B, SMNDC1, SMURF1, SMYD2, SNIP1, SNTB2, SNX12, SNX13, SNX16, SNX19, SNX27, SNX4, SNX5, SNX9, SOD1, SORBS3, SORL1, SOX4, SP3, SPA17, SPAG5, SPART, SPATA19, SPNS3, SPOCK1, SPOP, SPRED1, SPRY2, SPTAN1, SPTBN1, SPTLC1, SPTLC2, SQSTM1, SRP54, SRPK2, SRPX, SRRT, SS18L1, SSH2, SSR2, SSX2IP, ST14, ST3GAL4, ST6GALNAC6, STAG1, STARD3, STAT6, STAU1, STC1, STK24, STMN4, STRAP, STT3A, STX18, STYK1, SULF2, SUMF1, SUN1, SUPT16H, SUPV3L1, SUSD1, SUZ12, SYAP1, SYCE3, SYDE1, SYDE2, SYNE1, SYNE2, SYNRG, SYT13, SYT7, TACC3, TAF3, TAF6L, TAF9, TAFA5, TALDO1, TANC1, TANC2, TAOK2, TAOK3, TARDBP, TAS2R10, TAS2R13, TAS2R14, TAS2R19, TAS2R20, TAS2R30, TAS2R31, TAS2R42, TAS2R43, TAS2R46, TAS2R50, TAS2R7, TAS2R8, TAS2R9, TAX1BP1, TBC1D20, TBC1D22A, TBC1D8, TBCEL, TBL1XR1, TBXAS1, TCEAL1, TCHH, TCHHL1, TCP11L1, TCTN3, TDRKH, TEAD2, TEAD4, TENT2, TENT4A, TENT5C, TERT, TESK2, TET1, TET3, TEX15, TEX2, TFAP4, TFEB, TFF1, TFG, TGFBR2, TGOLN2, THEM4, THEM5, THYN1, TIMM17A, TIPARP, TIPE2, TIRAP, TLCD3A, TLCD4, TLE4, TM9SF4, TMCC1, TMEM100, TMEM115, TMEM123, TMEM128, TMEM129, TMEM131L, TMEM132B, TMEM134, TMEM135, TMEM138, TMEM165, TMEM167A, TMEM168, TMEM170B, TMEM181, TMEM218, TMEM225, TMEM229B, TMEM25, TMEM45B, TMEM64, TMPRSS2, TMUB2, TNFAIP1, TNFAIP8, TNFAIP8L2-SCNM1, TNFRSF10A, TNFRSF10B, TNFRSF10D, TNFRSF17, TNFRSF21, TNFSF11, TNIK, TNIP2, TNKS2, TNRC6A, TNRC6B, TNRC6C, TOB2, TOLLIP, TOM1, TOM1L1, TOM1L2, TOMM20, TOMM7, TOPORS, TP53, TP53AIP1, TP53BP1, TP53INP1, TP53TG5, TPD52, TPM3, TPPP, TPT1, TPTE, TRABD, TRAF3, TRAPPC10, TRAPPC9, TRIB1, TRIM2, TRIM22, TRIM35, TRIM36, TRIM37, TRIM8, TRIP11, TRIP13, TRIR, TRMT112, TRMT6, TRMU, TRNT1, TRPS1, TRRAP, TRUB1, TSC22D1, TSC22D2, TSEN34, TSG101, TSN, TSPYL4, TTC32, TTC33, TTC38, TTC39C, TTC9, TTLL11, TTLL12, TTPAL, TUBG1, TUBGCP6, TUFT1, TUSC2, TWF1, TXLNA, TXNDC12, TXNIP, TYMP, TYRO3, UBASH3B, UBE2B, UBE2D2, UBE2D3, UBE2E2, UBE2H, UBE2J1, UBE2Q2, UBE2R2, UBE2W, UBE3B, UBE3C, UBFD1, UBN2, UBQLN4, UBR5, UBXN1, UBXN8, UEVLD, UHMK1, ULK1, UNK, UNKL, UPK3A, UQCC6, UQCRFS1, UQCRH, URM1, USP16, USP24, USP28, USP3, USP30, USP33, USP34, USP42, USP46, USP47, USP53, USP54, UTP23, UXS1, VDAC1, VDR, VEGFA, VEZT, VLDLR, VPS13B, VPS13C, VPS13D, VPS26A, VPS26B, VPS35, VPS45, VPS72, VPS8, VSIG2, VTI1A, VWA5A, WAC, WASL, WBP11, WDFY3, WDR20, WDR26, WDR37, WDR48, WDR81, WDR82, WDR83, WEE1, WFS1, WIPF2, WNK2, WNT7B, WWC3, WWOX, XPO7, XYLT2, YBX1, YES1, YOD1, YTHDF1, YTHDF2, YTHDF3, YWHAH, YWHAZ, ZBED4, ZBTB11, ZBTB33, ZBTB4, ZBTB41, ZBTB43, ZBTB44, ZBTB47, ZBTB49, ZBTB5, ZBTB6, ZBTB7A, ZBTB9, ZC3H11A, ZC3H12C, ZC3H15, ZC3H3, ZC3H7A, ZCCHC2, ZCCHC3, ZDHHC11, ZDHHC14, ZDHHC17, ZDHHC9, ZFHX4, ZFP1, ZFP36L2, ZFP64, ZFP91, ZFPM2, ZFTA, ZFX, ZFYVE26, ZFYVE28, ZFYVE9, ZHX1, ZIC5, ZKSCAN1, ZMYM2, ZMYND11, ZMYND15, ZNF12, ZNF134, ZNF140, ZNF148, ZNF16, ZNF18, ZNF2, ZNF202, ZNF217, ZNF236, ZNF239, ZNF260, ZNF266, ZNF267, ZNF3, ZNF362, ZNF367, ZNF385A, ZNF395, ZNF410, ZNF473, ZNF512B, ZNF518A, ZNF532, ZNF549, ZNF585B, ZNF597, ZNF618, ZNF687, ZNF704, ZNF705A, ZNF710, ZNF711, ZNF800, ZNF814, ZNF853, ZNFX1, ZNRF3, ZRANB1, ZSCAN12, ZZEF1
Column: DataSheet_6.xlsx-Table14_surv_cluster1-candidate_genes
Caption: Click here for additional data file

Genes (1243): AASS, ABCA10, ABCA3, ABCA5, ABCA7, ABCB10, ABCB11, ABCB8, ABCC3, ABCC4, ABCC5, ABCC8, ABCD1, ABCE1, ABCG1, ABCG4, ABTB3, ACACB, ACAD11, ACIN1, ACSF2, ACTN4, ACVR1B, ACVR2A, ADAM15, ADAM19, ADAM7, ADAMTS10, ADAMTS14, ADAMTS2, ADCY1, ADCY5, ADD3, ADRA2A, AFG2A, AGAP1, AGL, AGO2, AHCTF1, AHDC1, AHNAK, AHNAK2, AJUBA, AK9, AKAP12, AKAP17A, AKAP9, AKR7A3, ALAS1, ALG13, ALOX12B, ALPK2, AMER1, AMIGO3, AMOTL1, AMPD3, AMY2B, ANAPC1, ANK1, ANK2, ANK3, ANKDD1A, ANKLE2, ANKRD12, ANKRD27, ANKS6, ANO2, AOC1, AP1B1, AP1G1, AP3B1, AP4B1, APBB2, ARFGEF1, ARHGAP29, ARHGAP30, ARHGAP33, ARHGAP35, ARHGAP5, ARHGEF10, ARHGEF10L, ARHGEF11, ARHGEF15, ARHGEF16, ARHGEF4, ARHGEF40, ARID1A, ARID1B, ARID4A, ARL6IP4, ASB4, ASCC2, ASMTL, ASTN2, ATG2A, ATG9B, ATM, ATP10A, ATP1A1, ATP1A4, ATP5MJ, ATP6V1B1, ATP7B, ATP8A2, ATRX, ATXN2L, ATXN7, AXL, B2M, BAG3, BAIAP2L1, BCL6, BCL7C, BCL9L, BCOR, BCORL1, BDP1, BECN1, BEST3, BHLHE22, BICD1, BIVM-ERCC5, BKGD, BLTP3A, BMPR2, BOC, BRCA1, BRD3, BRD4, BRME1, BRWD1, BRWD3, BTAF1, BUB1B, BZW1, C10orf88, C3, C6orf118, C6orf132, C6orf89, CAAP1, CABIN1, CACNA1A, CACNA1B, CACNG7, CAD, CADPS, CALR3, CAMSAP2, CAMTA2, CANX, CAPN1, CAPN2, CARM1, CASD1, CASP10, CASP8, CASS4, CASZ1, CBS, CCDC110, CCDC142, CCDC157, CCDC38, CCDC66, CCDC73, CCDC88A, CCM2L, CCN4, CCNB3, CCNL2, CDC42BPB, CDC42EP4, CDCP1, CDH1, CDH13, CDH16, CDH3, CDH4, CDHR2, CEBPZ, CECR2, CELF3, CELSR1, CEMIP2, CEP135, CEP164, CEP250, CEP290, CEP85L, CES5A, CFAP91, CFTR, CHD3, CHD5, CHD7, CHD8, CHMP1A, CHRD, CHRM3, CHRNA2, CHST3, CHSY1, CIC, CKMT2, CLASP1, CLASP2, CLEC16A, CMPK1, CMTM1, CNGA1, CNGB3, CNOT1, CNOT12, CNOT2, CNTLN, CNTN1, CNTN6, CNTRL, COG8, COL11A2, COL14A1, COL19A1, COL2A1, COL4A3, COL5A2, COL6A3, COPB2, CORIN, CPD, CPEB2, CPLANE1, CPNE8, CPVL, CREBBP, CREBRF, CREM, CRIM1, CROT, CRP, CRYBG3, CSF3R, CSNK1G3, CSNK2A2, CSPG4, CSPG5, CSPP1, CSTF3, CTBP1, CTCF, CTNNAL1, CTNND1, CTSD, CUL4B, CUX1, CYLD, CYP2S1, CYP4F2, DAAM1, DAPK1, DAZAP2, DBN1, DCAF13, DCAF4L2, DCP1B, DDX17, DDX21, DDX27, DDX50, DDX53, DDX60L, DENND1C, DENND3, DENND4B, DEPTOR, DGKI, DGLUCY, DHRSX, DHX58, DICER1, DIP2A, DIS3L2, DISP1, DLAT, DLEC1, DLG1, DLGAP1, DMD, DMPK, DNAH10, DNAH17, DNAH2, DNAH3, DNAH5, DNAH7, DNAH8, DNAJC1, DNMT3L, DNTTIP2, DOCK3, DOCK5, DOCK8, DOCK9, DOP1A, DOT1L, DPYSL5, DRG2, DROSHA, DSCC1, DSE, DSP, DSTYK, DTX1, DTX4, DUOXA1, DVL2, DYM, DYNC1H1, DYNC1I2, DYRK2, ECM2, EDEM3, EEA1, EEF2, EFEMP2, EFNA4, EGR1, EHBP1, EHD2, EIF2B3, EIF3B, EIF4ENIF1, EIF4G1, EIF4G2, EIF4G3, EIF5B, ELF3, ELFN2, ELL2, ENPP1, ENTPD4, EP400, EPAS1, EPB41L1, EPB41L4B, EPB41L5, EPHA10, EPPK1, EPS15L1, EPS8L1, EPS8L3, EPX, EXO1, EXOC4, EYA1, FAM120C, FAM135A, FAM167A, FAM184A, FAM32A, FAM47C, FAM53C, FAM91A1, FANCA, FANCI, FANCM, FANK1, FAR1, FARP1, FASN, FAT1, FAT3, FAT4, FBH1, FBN1, FBXL18, FBXO21, FBXO32, FBXO4, FBXO43, FBXW7, FCGBP, FCRL2, FER1L6, FGD3, FGFR2, FHOD1, FHOD3, FIBP, FIGN, FKBP15, FLII, FLNC, FLT4, FMN1, FMNL1, FMNL3, FN1, FOXJ3, FOXK2, FRAS1, FREM2, FRMD4A, FRMPD1, FRMPD3, FRY, FSIP2, FST, FUT9, FYB1, FYB2, FYCO1, FZD10, GADL1, GAL3ST1, GALNT2, GALR2, GAPVD1, GARIN1B, GAS2L2, GASK1B, GATA3, GATA4, GBF1, GC, GCNT2, GFRA3, GGN, GIPR, GJD4, GKN2, GLCE, GLDC, GLDN, GLI2, GON4L, GP1BA, GPKOW, GPNMB, GPR158, GPR179, GPR78, GRB2, GRID1, GRIK2, GRIN2A, GRIN2B, GSN, GTF3C1, GTF3C2, GUSB, HACL2, HAGH, HAPLN4, HARS2, HCN2, HDAC4, HDAC9, HDGF, HDGFL2, HEG1, HELLS, HELZ2, HERC1, HERC2, HERC4, HHIP, HIP1, HIPK3, HIVEP1, HIVEP2, HK2, HMBOX1, HMGCS2, HOOK1, HPS5, HPSE, HS3ST1, HS6ST3, HSD17B7, HSP90AB1, HSPA1A, HUWE1, IARS2, IFIT1, IFRD2, IFT122, IFT54, IFT80, IGSF22, IKBKB, IKBKE, IL16, IL17RC, IL1R2, IL6ST, ILDR1, IMPDH1, INSM2, INSYN1, INTS1, INTS3, INVS, IPO4, IPO9, IQCN, IQSEC1, IRS1, IRS2, ITGA7, ITGA8, ITGB4, IVD, JAK1, JARID2, JKAMP, JMJD7-PLA2G4B, KALRN, KANK1, KANSL1, KAT6A, KAT6B, KCNC1, KCNG2, KCNH1, KCNH3, KCNH4, KCNJ10, KCNJ6, KCNMA1, KCNQ1, KCNQ2, KCNQ3, KCNV2, KCTD2, KDM5A, KIAA1217, KIF13A, KIF16B, KIF1B, KIF1C, KIF21A, KIF26A, KIF5B, KIF9, KIN, KLF3, KLF4, KLHL14, KLHL17, KLHL26, KLK15, KMT2A, KMT2C, KMT2D, KPNA2, KRT3, KRTAP10-4, KRTAP5-1, L1CAM, LAMB2, LAMB4, LAMP3, LARP1B, LARP4B, LARS2, LBR, LDB3, LGI3, LGR6, LIFR, LIPF, LIPT1, LLGL1, LMCD1, LONP2, LONRF3, LOXL2, LRCH4, LRFN2, LRFN3, LRIG3, LRP1, LRP12, LRP6, LRRC14, LRRC43, LRRC66, LRRCC1, LRRN4, LSS, LTB4R2, LTN1, LY75, MAGED1, MAGI1, MAN1A1, MAP1B, MAP1S, MAP2K3, MAP3K12, MAP3K4, MAP4, MAP4K3, MAP4K4, MAP6, MAPT, MARVELD3, MAST3, MAST4, MAZ, MBD6, MBP, MBTPS1, MCF2L2, MCHR1, MCM3AP, MCM8, MCPH1, MDN1, MECOM, MECP2, MEDAG, MEGF10, MEGF8, MET, MEX3B, MFF, MFHAS1, MFRP, MFSD2B, MFSD6, MGA, MGAM, MIB1, MID2, MIDEAS, MIDN, MINAR1, MIS18BP1, MLXIP, MMP16, MMRN2, MOCS3, MON2, MOS, MOV10, MPEG1, MPHOSPH9, MPP2, MPRIP, MRGPRX3, MSX1, MTA1, MTF2, MTMR10, MTMR3, MTMR4, MTMR8, MTOR, MTSS2, MUC4, MUC5B, MVB12B, MVK, MXRA8, MYBPC2, MYCBP2, MYEOV, MYH11, MYH6, MYH8, MYLK, MYLK3, MYLK4, MYO10, MYO15A, MYO18A, MYO1F, MYO3A, MYO5C, MYOF, MYORG, NAA15, NAA16, NALF1, NALF2, NBAS, NBEA, NCAPD3, NCKAP1, NCKIPSD, NCOA3, NCOR2, NDRG1, NDST1, NEB, NEIL2, NEO1, NEURL4, NFASC, NFATC1, NFE2L3, NFIB, NGF, NHLRC1, NHSL3, NIPA2, NIPBL, NIT1, NKAPL, NKX2-1, NKX3-2, NLGN3, NLGN4X, NLRC5, NLRP1, NLRP3, NOBOX, NOC4L, NOL10, NOL8, NOP14, NOTCH3, NOTCH4, NPC1L1, NPFFR2, NPTN, NR2C2, NR4A2, NRAP, NRG2, NRIP1, NRROS, NRXN2, NRXN3, NT5DC1, NTN1, NTRK2, NUCKS1, NUDT6, NUP107, NUP210, NUP214, NUP93, NYAP1, NYAP2, OBSCN, OLFM2, ONECUT1, OPLAH, OPRK1, OR10G9, OR2M4, OR51E2, OR5AR1, OR5M3, OR6C75, OR9K2, OSBP2, OSBPL10, OTUD5, OTUD7B, OTX1, OVOL2, P2RY8, PACS1, PADI4, PAK1, PAQR8, PARD3, PARP10, PAX1, PAX7, PC, PCBP3, PCDH12, PCDH19, PCDHA2, PCDHA6, PCDHA7, PCDHA8, PCDHAC2, PCDHB12, PCDHB15, PCDHB3, PCDHB5, PCDHGA11, PCDHGA7, PCNT, PCSK4, PCSK5, PDE4B, PDE4DIP, PDK4, PDS5B, PES1, PGAP1, PGBD5, PGM5, PHACTR1, PHACTR2, PHF1, PHF12, PHF2, PHF20L1, PHF8, PHLPP1, PHTF1, PIAS2, PIGB, PIGO, PIK3AP1, PIK3C2G, PIK3CA, PIP5K1C, PIWIL2, PIWIL4, PJA1, PKD1L1, PKD2, PKHD1L1, PKN3, PLBD1, PLCB4, PLCD1, PLCG1, PLCH1, PLEC, PLEKHA5, PLEKHA6, PLEKHG1, PLEKHH1, PLEKHM2, PLK1, PLK2, PLXNA1, PLXNA2, PLXNA3, PLXND1, PMF1, PNISR, PNPLA7, POC1B-GALNT4, POLA1, POLD1, POLD3, POLE, POLQ, POLR1A, POLR1B, POU3F3, PPARGC1B, PPEF2, PPP6R1, PPT1, PRCC, PRG4, PROX1, PROX2, PRPF3, PRPF40A, PRPF8, PRR11, PRR12, PRRC2B, PRSS57, PRX, PSD, PSMA6, PTCH1, PTCHD3, PTGS1, PTPN1, PTPN23, PTPRG, PTPRH, PTPRS, PTX4, PUM2, PUS7, QKI, RAB34, RABGAP1, RAI1, RALGAPA1, RANBP2, RASAL1, RASAL2, RB1CC1, RBAK, RBFOX1, RBL2, RBM10, RBM12, RBM12B, RBM22, RBM27, RBM6, RBP3, RBPJ, RC3H2, RCOR3, RCSD1, RELN, RERE, RETREG3, REV3L, RFC1, RFX5, RGS12, RICTOR, RIF1, RIGI, RIMS1, RIN1, RIOK1, RNF128, RNF168, RNF213, RNF43, RNF8, ROCK2, RP1, RPGR, RPL22, RPS6KA4, RPS6KA5, RPTOR, RRBP1, RUFY1, RUNX2, S1PR3, SACK1H, SACS, SAFB2, SAMD4A, SAMM50, SAP130, SBF1, SCAF1, SCAF4, SCARA5, SCEL, SCN11A, SCNN1B, SCUBE1, SDC1, SDK1, SEC16B, SEC24C, SENP3, SERINC1, SETD6, SETDB1, SGPL1, SGSM2, SH3RF1, SH3TC1, SHCBP1L, SHISA5, SHPRH, SHROOM3, SHROOM4, SIK1, SIN3B, SIPA1L3, SIRT7, SKP2, SLAMF1, SLC12A2, SLC12A6, SLC12A7, SLC12A9, SLC13A4, SLC16A14, SLC16A6, SLC25A31, SLC27A2, SLC2A10, SLC2A4, SLC30A9, SLC36A1, SLC3A1, SLC3A2, SLC4A4, SLC4A9, SLC5A1, SLC5A9, SLC66A1, SLC67A2, SLC6A20, SLC7A13, SLC7A14, SLC9A1, SLC9A8, SLCO6A1, SLITRK5, SLTM, SLX4, SMAP1, SMARCA4, SMARCB1, SMC2, SMC6, SMPD4, SNUPN, SOAT1, SOCS6, SORL1, SORT1, SOWAHC, SPART, SPATA31G1, SPATC1, SPECC1, SPECC1L, SPEM2, SPEN, SPHK1, SPTBN1, SPTBN5, SQLE, SQSTM1, SRCAP, SRP72, SRPX, SSBP3, ST18, ST8SIA6, STAB1, STAB2, STAG2, STAMBPL1, STAT1, STAT6, STK3, STOX2, STRN, STRN4, STX6, STX8, SULF1, SUN1, SUPT16H, SV2A, SV2C, SYF2, SYNE2, SYNJ2, SYT11, SYT7, SZT2, TACC2, TAF1, TAF1C, TANC1, TARS3, TBC1D10C, TBC1D14, TBC1D9, TBCD, TBL3, TCERG1, TCF7, TCHH, TCP1, TDRD10, TDRD7, TECPR1, TEKTL1, TENM1, TENM3, TEP1, TET1, TFEB, TFEC, THBD, THEMIS, THSD1, TIA1, TLE6, TLR9, TM9SF3, TMEM161A, TMEM175, TMEM181, TMEM38A, TMEM59, TMPO, TNC, TNK2, TNKS, TNKS2, TNRC6A, TNXB, TOP1MT, TOP3A, TPP2, TRAM1L1, TRAPPC8, TRAPPC9, TRERF1, TRIM33, TRIM37, TRIM51, TRIM56, TRIM62, TRIM9, TRIO, TRMT1L, TRPC3, TRPM1, TRPM2, TRPM3, TSC22D1, TSHB, TSHZ2, TSPAN14, TSPEAR, TSSK3, TTC7A, TTC7B, TTF1, TTK, TTLL2, TUBD1, TUBG1, TUBGCP6, TVP23C, U2AF1, U2AF2, U2SURP, UACA, UBA2, UBE3B, UGCG, UGDH, UMOD, UNC13A, UNC93A, UPF3A, USH1G, USP14, USP16, USP24, USP31, USP32, USP35, USP37, USP4, USP40, USP42, USP43, USP5, USP6, USP7, USP9Y, UVRAG, VARS1, VAX1, VCAN, VIM, VIT, VPS13C, VPS13D, VRTN, VSIG1, WDFY3, WDR11, WDR13, WDR24, WDR33, WDR47, WDR55, WDR62, WDR81, WDTC1, WIZ, WNK2, WNK4, WNT1, XKR4, XKRX, XPO1, XPO4, XYLT2, YLPM1, YWHAH, ZBTB2, ZBTB20, ZBTB21, ZBTB24, ZBTB7C, ZC3H13, ZC3H14, ZC3H3, ZC3H4, ZDBF2, ZDHHC7, ZFAT, ZFHX3, ZFHX4, ZFP2, ZFP36L1, ZIC1, ZKSCAN7, ZMYM2, ZMYM4, ZMYND11, ZMYND8, ZNF132, ZNF142, ZNF180, ZNF236, ZNF292, ZNF337, ZNF365, ZNF433, ZNF441, ZNF445, ZNF48, ZNF502, ZNF516, ZNF549, ZNF585A, ZNF585B, ZNF608, ZNF609, ZNF616, ZNF624, ZNF638, ZNF74, ZNF750, ZNG1A, ZNG1F, ZNRF4, ZSCAN18, ZSCAN5A, ZSWIM4, ZUP1, ZW10, ZXDB
Column: DataSheet_6.xlsx-Table14_surv_cluster2-candidate_genes
Caption: Click here for additional data file

Paper: PMC9315095 (part 1 of 2)
